Paper: PMC12833899
Gene lists read by software from the paper's tables and supplementary files (Rummagene). Names were converted to human gene symbols, whatever the organism studied; row order is not kept.

Column: IRNF_48_2610895.nxml-Table_6-Gene; IRNF_48_2610895.nxml-Table_7-Target
Genes (6): EGFR HSP90AA1 AKT1 TNF SRC CASP3
